Paper: PMC7732506
Source: Rummagene, which extracts columns of genes from supplementary tables. Genes are given as human symbols even where the study used another organism, and not in the table's order.

Column: fcell-08-581972.nxml--Gene
Caption: RUNX2, COL1A1, COL2A1, and COL3A1. The targets and sequences of primers are shown in **Table 1**  Target gene primer sequences for quantitative PCR (qPCR)GAPDHSOX9ACANSCXTNCDesminPPARGRUNX2COL1A1COL2A1COL3A1
Genes (10): ACAN COL1A1 COL2A1 COL3A1 GAPDH PPARG RUNX2 SCX SOX9 TNC
